Gene lists read by software from the paper's tables and supplementary files (Rummagene). Names were converted to human gene symbols, whatever the organism studied; row order is not kept.

Genes (5): CXCL8, SRXN1, IER3, ZFAND2A, GCLC
Column: v1.xml-TABLE_1-Gene

Genes (6): HMOX1, CXCL8, IER3, SRXN1, GCLC, ZFAND2A
Column: v1.xml-TABLE_2-Gene; v1.xml-TABLE_3-Gene; v1.xml-TABLE_5-Gene

Genes (30): H2AC18, ZFAND2A, CAMTA2, RRAD, GCNT3, KLF5, MT2A, IER3, NCF2, RHOF, CXCL3, SWAP70, GDF15, UBC, SLC38A2, ANKRD11, DUSP5, CCL20, MXD1, AMOTL2, OSER1, NPPB, SPIB, MT1X, UNC5B, PALLD, ATF3, SLC40A1, GCLC, SRXN1
Column: v1.xml-TABLE_4-Common_Name

Paper: PMC2782433
